Gene lists read by software from the paper's tables and supplementary files (Rummagene). Names were converted to human gene symbols, whatever the organism studied; row order is not kept.

Genes (557): HMGCR, CDKN3, ARG2, FABP4, TNF, CDKN2D, MCCC1, SIRT1, BCHE, MCM5, HK2, ADAMTS13, IVD, F2, ASS1, BCKDHA, CYP3A5, ABCC8, JAK2, INSR, ELANE, GAPDH, SLC25A15, PYCR3, MAT1A, PDGFRB, MCM7, FOXO1, ATR, HLA-B, LPIN1, CYP1B1, CYP21A2, VCAM1, GHRL, FLAD1, TP53, IGF2, SST, DMGDH, CYP3A7, SFTPC, ALDOA, SLC14A1, AMPD3, GSR, TGFB1, SHBG, MMAA, ALDH1A1, CYP2D6, CFI, ABCA1, MMAB, PNP, CFHR1, OAT, H6PD, TLR4, FGFR1, CDC37, AQP3, PTPN1, ADK, SLC7A7, BCKDHB, MMADHC, SLC12A3, PCNA, PYCR1, CDK6, HMOX1, RPS27A, GYS1, AKR1B1, EPRS1, BCKDK, NRXN1, ABCB1, GAS1, FGF23, OPRM1, HTR1A, SCD, CALR, SLCO1B1, AFP, EPHX1, CCND1, PCSK9, PER1, CLCNKB, UGT1A9, PLA2G4A, MMP1, RETN, GLA, ERCC8, CGA, BAX, PCK2, FANCM, TYR, ALB, GALE, CHEK2, CD46, AKR1A1, KRAS, KCNJ5, FLG, CYP11B2, PRPS1, CDKL5, MTOR, PIK3C2A, PPARGC1A, FANCD2, PPARG, DCXR, RAD17, PRL, ALDH18A1, CNR1, RAD9A, CXCL8, ACADM, EP300, RPS6KB1, HJV, CDC27, LEPR, THBD, CDKN2A, OPA3, SFTPB, PCCB, RAD50, TWNK, CETP, STAT3, IRS1, IGFBP1, CYP2E1, HDAC1, APOB, TNFRSF11B, PRKN, RPA1, CHEK1, DBT, IL1B, SLC40A1, PLA2G6, H2AX, AHCY, HRAS, APOA2, HADHB, DHFR, RET, MCCC2, CAT, LEP, GRHPR, INS, GBA1, SLC4A1, ADIPOQ, TP63, KDR, ACADSB, HIBCH, NR3C2, ELP1, ATAD3A, QDPR, CCND3, ALDH5A1, IFNG, SARDH, TPI1, UPK3A, GSTT1, MPO, CDC25B, SLC25A12, BMAL1, CSNK1D, TCF7L2, G6PD, SUOX, CHKA, CYP1A1, ABCC2, CYP1A2, TNFSF11, ARG1, RHOA, GGT1, LDHB, HNF4A, CYP2C19, IL6, DPYD, CDC20, AURKA, AGT, GSS, HAMP, CD4, SLC22A12, AKR1C3, LIPG, ADRB2, PCCA, DGKE, DLD, OPLAH, PPARA, CSNK2A1, CA2, SLC6A8, REN, LBR, POMC, CKMT1B, UCP2, VEGFA, ALDH2, NBN, CFB, MAPK8, CS, TYMS, G6PC1, ODC1, EGFR, CDC6, PPIG, CDKN1A, GOT1, APOA1, APP, HMGCL, HSD11B1, ANGPTL3, NDUFAF5, SLC25A13, CASR, CDK5, APC, SCARB1, CBS, SERPINE1, SERPINA3, ALDH9A1, GNMT, COMT, AQP9, BMP6, SLC17A5, MED23, IL2, BCL2, LMBRD1, CALCA, SRC, CCNB1, CCL2, TXN, MMUT, RAD51, ADRB3, ICAM1, PTGS2, LIPE, POR, CTNNB1, FGF21, OGDH, F5, PARP1, OTC, PIK3CG, MLH1, MSH2, AHSG, KYNU, STAR, IGF1R, MAPK1, CASP3, CDC14A, SLC12A1, CDK4, HBB, HSPA1A, GSTP1, RB1, MTHFR, PLK1, IGF1, CEBPA, GAMT, MCEE, GLS2, PPARD, ATP7A, PIGA, FTO, BBOX1, ETFDH, HP, GPT, ENPP1, SPP1, SNCA, CYP2B6, DPP4, NAGLU, NR1H2, HSD17B10, ERCC4, NPPA, SRM, SLC25A20, CDCA5, EHHADH, DNMT1, RBP4, DRD2, ADA, ALDH4A1, FH, BHMT, PRKAA2, TH, FAH, ADSL, NFKB1, SLC34A1, ADH1B, CKB, CD36, SLC2A1, GATM, ASL, CDK9, DIO1, GCDH, NDUFAF2, CYP2C9, TAT, LDHA, SMS, CTH, HSP90AA1, GALT, RRM2B, APOC3, ACE, AQP7, MEN1, PGR, CP, FASN, TYMP, HFE, BRAF, PTH, CES1, SOD2, SLC25A2, DDC, CYP27B1, KCNJ1, GLUL, FABP2, CDK1, SERPINA1, HDAC9, CAV1, RAF1, CDC25C, IDH1, HPRT1, UBE3A, GLUD1, SI, NAGS, UMPS, ACADVL, ERBB2, GCK, ESR1, ACADS, MKI67, MAPK10, LIPC, CYP2A6, SCNN1B, CA5A, ALAD, CKM, WRN, FANCI, SMC1A, GK, LCAT, CYP19A1, VDR, AKT1, KCNJ10, MAPK14, CDK2, NOS1, ABL1, LDLR, CDC25A, BDNF, AGXT, SHMT1, JUN, CFH, AR, PDP1, PRKCA, ATM, GNAS, XDH, CFTR, B2M, NR1I2, TF, CDC45, TUBB, ALOX5, RYR1, CYP2C8, ECHS1, EGF, KL, CASP8, ERCC6, DLAT, ALDOB, GSTM1, NAT2, ETFA, FAS, HADHA, TCN2, SLC2A4, MDM2, CFHR3, SOD1, PRKAA1, CYB5A, CYCS, CDKN2C, NPM1, GH1, MDH1, PCK1, CYP11A1, FAN1, BRCA2, VWF, UGT1A1, GOT2, SELE, EPHX2, CYP2J2, NQO1, F10, TFRC, WEE1, BRCA1, H2AC18, HCRT, SP1, AHR, MAP2K1, SLC14A2, UQCRFS1, NDUFS4, CRP, PYGM, SCN1A, C3, DNAH8, KCNJ11, STK11, NPY, APOE, SLC2A2, AZIN2, CLOCK, CPS1, MYC, CYP7A1, CYP24A1, EPO, PAH, FLT3, CRYAA, CYP27A1, MMACHC, GNRH1, VCP, AQP10, PRKAR1A, APRT, STS, FANCA, NMRAL1, PC, CCNA2, CYP3A4, PON1, IL10, NOS2, GCG, GHR, TTR, HSPA8, IGFBP3, LPA, CYP26A1, PIK3R1, GLS, AZIN1, PRODH, CYP4A11, HIF1A, PTGS1, LMNA, TKT, NR1I3, CSF3, HLCS, GSK3B, F7, CPT2, NR1H4, SLC22A5, MDH2, DBH, ABCB11, HNF1A, NR3C1, BGLAP, HADH, LPL, NOS3, TPO
Column: 12885_2022_9958_MOESM5_ESM.docx-0-ACY1
Caption: We extracted **5**  Additional file 5: Appendix T1. The urea cyclemetabolism-related genes

Genes (16): IGF1, SCN1A, LEP, CDC25C, CCNB1, CYP11A1, MMP1, FABP4, CLCNKB, CD36, ADIPOQ, NOS2, CDKN2A, HAMP, TH, NAT2
Column: 12885_2022_9958_MOESM6_ESM.docx-0-ALDOB
Caption: We extracted 5**6**  Additional file 6: Appendix T2. The survival analysis ofprognostic genes on HPA for validation

Paper: PMC9375340
